Paper: PMC9792902
Gene lists read by software from the paper's tables and supplementary files (Rummagene). Names were converted to human gene symbols, whatever the organism studied; row order is not kept.

Column: main.nxml--Putative_causal_gene
Caption: the other ten were associated with two genes. Altogether, we identified 60 gene-metabolite pairs (**Table 1**)  Result of the GWASCHRNBPF3Phosphoric acidTHEM4ACP1ArabinoseGCKRThreonineSLC1A4CPS1GlycineSerineCreatinineGADL1SLC2A9SOD3cABCG2PPM1K2-Oxoisocaproic acid3-Methyl-2-oxobutyric acidAGASDHAAGXT2NADK2REV3LPSPHADHFE1PYCRLCCBL1DHTKD1LMO1SAA1EXT2GLYATSLC22A12NOX4PAHALDH2HPD3-Hydroxyisovaleric acidASPGACSM2AACSM2BGCSHSLC7A5DPEP1HypotaurineCysteinylglycineSLC13A5PRPSAP2DCXRTYMSCEP89PRODH2Pipecolinic acidFUT2TP53RKPRODHMPST
Genes (45): AGXT2, PRODH, PSPH, SAA1, DHTKD1, GLYAT, MPST, FUT2, CEP89, NBPF3, GCKR, ADHFE1, PYCR3, LMO1, NOX4, GADL1, NADK2, TP53RK, HPD, DCXR, ACP1, REV3L, ACSM2B, PPM1K, SLC1A4, SDHA, EXT2, THEM4, ACSM2A, ASPG, PRODH2, SLC13A5, SLC7A5, DPEP1, TYMS, GCSH, AGA, SLC22A12, KYAT1, ALDH2, PRPSAP2, CPS1, ABCG2, PAH, SLC2A9

Column: mmc12.xlsx-Table_S11-Table_S11_Effect_of_metabolite-associated_variants_on_disease_phenotypes_in_UKBB_related_to_Figure_4
Caption: the UK BioBank. We found 34 mQTL-disease associations comprising six metabolites and 20 diseases (**Table S11**)  Table S11. Effect of metabolite-associated variants on disease phenotypes in UKBB, related to Figure 4
Genes (6): GCKR, ABCG2, THEM4, SLC2A9, DPEP1, FUT2

Column: mmc10.xlsx-Table_S9-Table_S9_Result_of_the_PheWAS_Related_to_Figure_3
Caption: using summary statistics of a Japanese GWAS.25 We found 138 significant mQTL-clinical measurement associations (**Table S9**)  Table S9. Result of the PheWAS, related to Figure 3
Genes (15): CPS1, PPM1K, ABCG2, PSPH, DPEP1, ALDH2, GCKR, SLC2A9, SLC22A12, NBPF3, ALPL, NOX4, FUT2, MPST, REV3L

Column: mmc7.xlsx-Table_S6-Table_S6_Result_of_the_meta-analysis_with_ToMMo_Related_to_Table_1
Caption: 62 gene-metabolite pairs with a significant association (p < 4.1 × 10−10, Figures S23–S33, **Table S6**)  Table S6. Result of the meta-analysis with ToMMo, related to Table 1
Genes (42): ANKH, LTA4H, TDO2, TAT, RPL6, PHGDH, ARG1, ABCG2, KYAT1, PRODH, PPM1K, SLC13A5, PRODH2, GCKR, ACADS, ASPG, SLC7A6, PSPH, PAH, ALDH2, SLC22A12, TP53RK, SLC2A9, ALDH1L1, SLC38A4, G6PC2, GCSH, LMO1, SOD3, ADHFE1, CDA, HPSE2, CPS1, NDRG2, NCOA4, NOX4, IFT81, ALOX5, NADK2, SLC1A4, GLS2, REV3L

Column: mmc4.xlsx-Table_S3-Table_S3_Result_of_the_conditional_analysis_Related_to_Table_1
Caption: mQTL. We identified 15 such variants for eight metabolites (p < 4.1 × 10−10) (**Table S3**)  Table S3. Result of the conditional analysis, related to Table 1
Genes (12): AGXT2, TYMS, SDHA, PRODH, AHRR, BCAT2, FUT2, GCKR, DPEP1, DGCR2, ALPL, NBPF3

Column: mmc11.xlsx-Table_S10-Table_S10_Association_of_mQTL_with_disease_Related_to_Figure_4
Caption: found 57 variant-disease association pairs comprising 18 variants (24%) with 25 disorders (Figure 4, **Table S10**)  Table S10. Association of mQTL with disease, related to Figure 4
Genes (11): ABCG2, ALDH2, SLC1A4, THEM4, CPS1, GCKR, ACP1, EXT2, SLC2A9, PSPH, DPEP1

Column: mmc3.xlsx-Table_S2-Table_S2_Putative_causal_variant_assigned_to_each_metabolite-associated_locus_Related_to_Table_1
Caption: acid or expression level of the assigned gene and found it at 43 loci (**Table S2**)  Table S2. Putative causal variant assigned to each metabolite-associated locus, related to Table 1
Genes (34): THEM4, KYAT1, TYMS, SOD3, ALDH2, ACSM2A, LMO1, ACP1, PRODH, DPEP1, SLC22A12, PYCR3, FUT2, SLC2A9, ACSM2B, PSPH, CPS1, NBPF3, PRPSAP2, SLC1A4, GCKR, SLC7A5, NADK2, DCXR, ADHFE1, ABCG2, EXT2, SDHA, PAH, AGA, ASPG, HPD, PRODH2, GADL1

Column: mmc8.xlsx-Table_S7-Table_S7_Result_of_the_multi-population_meta-analysis_with_the_European_population_Related_to_Table_1
Caption: (33 metabolites) (Table S1). We identified 98 gene-metabolite pairs (p < 4.1 × 10−10, **Table S7**)  Table S7. Result of the multi-population meta-analysis with the European population, related to Table 1
Genes (68): GCK, CPS1, ISYNA1, MGAM, HAO2, ACADS, SCD, GLYATL2, AGA, MCCC1, ACP1, PAH, ACSM3, ALDH1L1, SLC22A12, ZFAND4, ASS1, PHGDH, ATXN2, LCMT1, ACSM2A, MAF1, BCAS3, HPD, UPP1, PRPSAP2, ANKH, SAA1, GCKR, SLC2A9, ABCB11, IDO2, TAT, DARS1, ARG1, BCAT2, ABCG2, ASPG, REV3L, ALDH2, TDO2, SLC13A5, LMO1, PRODH, NCOA4, CDA, GLDC, THEM4, GLS2, GMPR, GCSH, TP53RK, PYCR3, PRODH2, SLC7A6, ARHGAP17, SLC16A3, SLC7A5, MYL2, OAS1, NADK2, SLC1A4, SLC38A4, KYAT1, PSPH, PPM1K, HAL, ACY3
